Source: Rummagene, which extracts columns of genes from supplementary tables. Genes are given as human symbols even where the study used another organism, and not in the table's order.

Genes (113): APEX1, PSMD7, ATP5PD, LAMP1, PLOD3, SRP14, SNX5, ABCE1, RGS11, HMGB3, CRIP2, HM13, NFS1, RFC4, IQCB1, TRPS1, ARF4, PARK7, COASY, TMX1, COPS4, MRTFB, PMPCB, FUS, UQCRC2, BUB3, SFXN1, ZMPSTE24, PGM2, GGCT, SPCS2, PPP4C, DDX6, KLC1, HNRNPD, IDH3B, ILF3, CDC42, SBNO1, RBM14, RAB1B, PPIA, USO1, RAB7A, RTN4, EIF3F, HDGF, RTCA, SF3A1, TTLL3, EXOC6, PSMD1, GSTM3, ABCC5, UBA1, G6PD, PRDX5, ACTN1, CUL1, AIMP2, TOR2A, HSDL2, C6orf58, TCEA1, PRDX4, RFC2, CBR1, SCYL1, KDM3A, RAB18, RAB13, FEN1, RAP1B, LMNA, PRDX1, SCAP, PML, CCAR2, PIP, UQCRC1, MSH2, STOM, HARS1, RCC1, GFPT1, ESYT1, RAB35, STX18, HNRNPU, EFHB, PSME3, ECI1, HMGB1, PSMD3, RFC3, CIRBP, RTN3, MAP4, SCO2, GTF2I, TOMM34, SARNP, GNAS, CYCS, HSPB1, SBDS, PYM1, PTGES2, PRPS1, PPP1R3A, BLVRB, SURF4, PTBP2
Column: 5055684.f2.docx-0-Gene_symbol
Caption: Supplementary Table 2: annotation information for RNA pull-down mass spectrometry  Click here for additional data file

Paper: PMC8902634
